Paper: PMC6961689
Source: Rummagene, which extracts columns of genes from supplementary tables. Genes are given as human symbols even where the study used another organism, and not in the table's order.

Column: kepi-15-1-2-1649529.nxml--Substrate
Caption: for the GKDS motif in protein sequence repositories and identified several putative SETD6 substrates (**Table 2**)  Novel SETD6 putative substrates. The GKDS motif from H2AZ was used to identify novel substrates for SETD6AHRAPAF1CDKN2CGREB1KDM5AMYST4RBBP8RUVBL1SMYD4SUV420H1
Genes (10): APAF1 CDKN2C KMT5B RBBP8 RUVBL1 GREB1 KDM5A KAT6B SMYD4 AHR
